Gene lists read by software from the paper's tables and supplementary files (Rummagene). Names were converted to human gene symbols, whatever the organism studied; row order is not kept.

Genes (573): ABL1, ABRAXAS1, ACTG1, ACVR1, AGO2, AKT1, AKT2, AKT3, ALK, ALOX12B, AMER1, ANKRD11, APC, AR, ARAF, ARHGEF28, ARID1A, ARID1B, ARID2, ARID3A, ARID3B, ARID3C, ARID4A, ARID4B, ARID5A, ARID5B, ASXL1, ASXL2, ATM, ATP6AP1, ATP6V1B2, ATR, ATRX, ATXN2, AURKA, AURKB, AXIN1, AXIN2, AXL, B2M, BABAM1, BACH2, BAP1, BARD1, BBC3, BCL10, BCL11B, BCL2, BCL2L1, BCL2L11, BCL6, BCOR, BCORL1, BCR, BIRC3, BLM, BMPR1A, BRAF, BRCA1, BRCA2, BRD4, BRIP1, BTG1, BTK, CALR, CARD11, CARM1, CASP8, CBFB, CBL, CCND1, CCND2, CCND3, CCNE1, CCNQ, CD274, CD276, CD28, CD58, CD79A, CD79B, CDC42, CDC73, CDH1, CDK12, CDK4, CDK6, CDK8, CDKN1A, CDKN1B, CDKN2A, CDKN2B, CDKN2C, CEBPA, CENPA, CHEK1, CHEK2, CIC, CIITA, COP1, CRBN, CREBBP, CRKL, CRLF2, CSDE1, CSF1R, CSF3R, CTCF, CTLA4, CTNNB1, CUL3, CUX1, CXCR4, CYLD, CYSLTR2, DAXX, DCUN1D1, DDR2, DDX3X, DICER1, DIS3, DNAJB1, DNMT1, DNMT3A, DNMT3B, DOT1L, DROSHA, DTX1, DUSP22, DUSP4, E2F3, EED, EGFL7, EGFR, EGR1, EIF1AX, EIF4A2, EIF4E, ELF3, ELOC, EP300, EP400, EPAS1, EPCAM, EPHA3, EPHA5, EPHA7, EPHB1, ERBB2, ERBB3, ERBB4, ERCC2, ERCC3, ERCC4, ERCC5, ERF, ERG, ERRFI1, ESCO2, ESR1, ETNK1, ETV1, ETV6, EZH1, EZH2, FANCA, FANCC, FANCD2, FAS, FAT1, FBXO11, FBXW7, FGF19, FGF3, FGF4, FGFR1, FGFR2, FGFR3, FGFR4, FH, FLCN, FLT1, FLT3, FLT4, FOXA1, FOXL2, FOXO1, FOXP1, FUBP1, FURIN, FYN, GATA1, GATA2, GATA3, GLI1, GNA11, GNA12, GNA13, GNAQ, GNAS, GNB1, GPS2, GREM1, GRIN2A, GSK3B, GTF2I, H1-2, H1-3, H1-4, H1-5, H2AC11, H2AC16, H2AC17, H2AC6, H2BC11, H2BC12, H2BC17, H2BC5, H3-3A, H3-3B, H3-4, H3-5, H3C1, H3C10, H3C11, H3C12, H3C13, H3C14, H3C2, H3C3, H3C4, H3C6, H3C7, H3C8, HDAC1, HDAC4, HDAC7, HGF, HIF1A, HIRA, HLA-A, HLA-B, HNF1A, HOXB13, HRAS, ICOSLG, ID3, IDH1, IDH2, IFNGR1, IGF1, IGF1R, IGF2, IKBKE, IKZF1, IKZF3, IL10, IL7R, INHA, INHBA, INPP4A, INPP4B, INPPL1, INSR, IRF1, IRF4, IRF8, IRS1, IRS2, JAK1, JAK2, JAK3, JARID2, JUN, KDM5A, KDM5C, KDM6A, KDR, KEAP1, KIT, KLF4, KMT2A, KMT2B, KMT2C, KMT2D, KMT5A, KNSTRN, KRAS, KSR2, LATS1, LATS2, LCK, LMO1, LTB, LYN, MALT1, MAP2K1, MAP2K2, MAP2K4, MAP3K1, MAP3K13, MAP3K14, MAPK1, MAPK3, MAPKAP1, MAX, MCL1, MDC1, MDM2, MDM4, MED12, MEF2B, MEN1, MET, MGA, MGAM, MITF, MLH1, MOB3B, MPEG1, MPL, MRE11, MSH2, MSH3, MSH6, MSI1, MSI2, MST1, MST1R, MTOR, MUTYH, MYC, MYCL, MYCN, MYD88, MYOD1, NBN, NCOA3, NCOR1, NCOR2, NCSTN, NEGR1, NF1, NF2, NFE2, NFE2L2, NFKBIA, NKX2-1, NKX3-1, NOTCH1, NOTCH2, NOTCH3, NOTCH4, NPM1, NRAS, NSD1, NSD2, NSD3, NT5C2, NTHL1, NTRK1, NTRK2, NTRK3, NUF2, NUP93, P2RY8, PAK1, PAK5, PALB2, PARP1, PAX5, PBRM1, PCBP1, PDCD1, PDCD1LG2, PDGFRA, PDGFRB, PDPK1, PDS5B, PGR, PHF6, PHOX2B, PIGA, PIK3C2G, PIK3C3, PIK3CA, PIK3CB, PIK3CD, PIK3CG, PIK3R1, PIK3R2, PIK3R3, PIM1, PLCG1, PLCG2, PLK2, PMAIP1, PMS1, PMS2, PNRC1, POLD1, POLE, POT1, PPARG, PPM1D, PPP2R1A, PPP4R2, PPP6C, PRDM1, PRDM14, PREX2, PRKAR1A, PRKCI, PRKD1, PRKN, PTCH1, PTEN, PTP4A1, PTPN1, PTPN11, PTPN2, PTPRD, PTPRS, PTPRT, RAB35, RAC1, RAC2, RAD21, RAD50, RAD51, RAD51B, RAD51C, RAD51D, RAD52, RAD54L, RAF1, RARA, RASA1, RB1, RBM10, RECQL, RECQL4, REL, RET, RHEB, RHOA, RICTOR, RIT1, RNF43, ROBO1, ROS1, RPS6KA4, RPS6KB2, RPTOR, RRAGC, RRAS, RRAS2, RTEL1, RUNX1, RUNX1T1, RXRA, RYBP, SAMHD1, SDHA, SDHAF2, SDHB, SDHC, SDHD, SESN1, SESN2, SESN3, SETBP1, SETD1A, SETD1B, SETD2, SETD3, SETD4, SETD5, SETD6, SETD7, SETDB1, SETDB2, SF3B1, SGK1, SH2B3, SH2D1A, SHOC2, SHQ1, SLX4, SMAD2, SMAD3, SMAD4, SMARCA4, SMARCB1, SMARCD1, SMC1A, SMC3, SMG1, SMO, SMYD3, SOCS1, SOS1, SOX17, SOX2, SOX9, SP140, SPEN, SPOP, SPRED1, SRC, SRSF2, STAG1, STAG2, STAT3, STAT5A, STAT5B, STAT6, STK11, STK40, SUFU, SUZ12, SYK, TAP1, TAP2, TBL1XR1, TBX3, TCF3, TCF7L2, TEK, TENT5C, TERT, TET1, TET2, TET3, TGFBR1, TGFBR2, TMEM127, TMPRSS2, TNFAIP3, TNFRSF14, TOP1, TP53, TP53BP1, TP63, TRAF2, TRAF3, TRAF5, TRAF7, TSC1, TSC2, TSHR, TYK2, U2AF1, U2AF2, UBR5, UPF1, VAV1, VAV2, VEGFA, VHL, VTCN1, WHR1, WT1, WWTR1, XBP1, XIAP, XPO1, XRCC2, YAP1, YES1, ZBTB7A, ZFHX3, ZRSR2
Column: media-2.xlsx-Sheet1-BrainPACT_716_genes

Genes (139): ABCA7, ABI3, ACSL1, ADAM10, ADGRG1, ADORA1, ALS2, ANG, ANO3, APOC1, APOE, APP, APTX, ARL17B, ATP13A2, ATP1A3, ATP6AP2, BIN1, BTNL2, C1QC, CASS4, CD2AP, CD33, CD81, CD83, CELF1, CEMIP2, CHCHD10, CHCHD2, CHMP2B, CLCN6, CLU, CR1, CTSC, CX3CR1, DCTN1, DNAJC6, EIF4G1, ELAVL1, EPHA1, EPHA4, EPSTI1, FBXO7, FERMT2, FIG4, FUS, GAK, GBA1, GCH1, GIGYF2, GRN, HLA-DQB1, HLA-DRB1, HNRNPA1, HNRNPA2B1, HSPA1A, HTRA2, IFI44L, IFI6, INPP5D, ITM2B, LMNB1, LRRK2, MAPT, MARK2, MARK4, MEF2C, MS4A4A, MS4A6E, MX1, NECTIN2, NEFH, NEK1, NME8, OPTN, PANK2, PARK7, PDK4, PFN1, PICALM, PINK1, PLA2G6, POLG, PRKRA, PRNP, PRRT2, PSEN1, PSEN2, PTK2B, RAB29, RAB38, RAB39B, RHOG, RIN3, RORA, RPS6KA1, SARM1, SCARB2, SETX, SFMBT2, SGTA, SLC24A4, SNCA, SOD1, SORL1, SPAST, SPP1, SQSTM1, SYNJ1, SYTL3, TAF1, TARDBP, TBK1, TBP, TGIF1, TH, THAP1, TMEM106B, TMEM230, TOMM40, TOR1A, TP53INP1, TRABD, TREM2, TRIP4, TUBA4A, TYROBP, UBQLN2, UNC13A, UNC13D, VAPB, VCP, VPS13C, VPS35, VSIG4, XAF1, ZC3HAV1, ZCWPW1, ZFP36L1
Column: media-2.xlsx-Sheet1-Unnamed_1

Genes (374): ABCA7, ACSL1, ADAM10, ADGRG1, ADORA1, AKT1, ALK, ALOX12B, ALS2, AMER1, APC, APOC1, APP, AR, ARID1A, ARID1B, ARID2, ARID3A, ARID5A, ARID5B, ASXL1, ASXL2, ATM, ATP13A2, ATP1A3, ATR, ATRX, AURKB, AXIN1, AXL, BABAM1, BAP1, BBC3, BCL2, BCL2L11, BCL6, BCOR, BCORL1, BCR, BRAF, BRCA2, BTNL2, CALR, CARM1, CASP8, CASS4, CBL, CCND3, CCNE1, CCNQ, CD276, CD33, CD81, CDH1, CDK6, CDKN1A, CDKN1B, CEBPA, CELF1, CEMIP2, CHCHD10, CHEK1, CHEK2, CIC, CIITA, CLCN6, CREBBP, CRKL, CSDE1, CSF1R, CSF3R, CTCF, CTSC, CUX1, CX3CR1, CXCR4, CYLD, DCTN1, DDX3X, DERL1, DICER1, DIS3, DNAJC6, DNMT3A, DNMT3B, DOT1L, DTX1, DUSP22, DUSP4, E2F3, EED, EGFR, EIF4G1, EP300, EP400, EPAS1, EPHA4, EPHA5, EPHA7, EPHB1, EPSTI1, ERBB2, ERBB4, ERCC2, ERCC3, ERCC4, ERRFI1, ESR1, ETV1, ETV6, FANCA, FANCD2, FAT1, FBXO7, FGFR3, FH, FIG4, FLCN, FLT1, FLT4, FOXL2, FUS, GAK, GATA3, GIGYF2, GLI1, GNA11, GNA12, GNAS, GRIN2A, H1-3, H1-4, H2BC17, H2BC21, H3C12, H3C13, H3C3, HDAC1, HDAC4, HIF1A, HIRA, HLA-B, HLA-DPB1, HLA-DQB1, HLA-DRB1, HLA-DRB5, HNF1A, HNRNPA1, HNRNPA2B1, HRAS, HTRA2, IDH2, IFI44L, IGF1R, IKBKE, IKZF1, IKZF3, INPP4A, INPPL1, INSR, IRF4, IRS1, IRS2, JAK1, JAK2, JAK3, JARID2, JUN, KDM5A, KDM5C, KDR, KIT, KMT2A, KMT2B, KMT2C, KMT2D, KRAS, KSR2, LATS1, LATS2, LMNB1, LMO1, LRRK2, MALT1, MAP2K1, MAP2K2, MARK2, MARK4, MCL1, MDC1, MED12, MEF2B, MEF2C, MET, MGA, MGAM, MITF, MSI1, MTOR, MX1, MYCL, MYD88, MYOD1, NCOR1, NCOR2, NECTIN2, NEFH, NEK1, NF1, NFE2, NFE2L2, NOTCH1, NOTCH2, NOTCH3, NOTCH4, NSD1, NSD2, NT5C2, NTRK3, OPTN, P2RY8, PAK1, PAK5, PALB2, PARK7, PARP1, PBRM1, PDCD1, PDGFRA, PDK4, PDPK1, PFN1, PHOX2B, PICALM, PIGA, PIK3CA, PIK3CG, PIK3R1, PIK3R2, PINK1, PLA2G6, PLCG2, PNRC1, POLD1, POLE, POT1, PPARG, PPM1D, PPP2R1A, PPP4R2, PRDM1, PRKAR1A, PRKCI, PRKD1, PRKRA, PRNP, PRRT2, PTCH1, PTEN, PTK2B, PTPN11, PTPN2, PTPRD, PTPRS, PTPRT, RAB29, RAB35, RAB38, RAD21, RAD50, RAD51, RAD52, RARA, RASA1, RBM10, REL, RET, RHOG, RIN3, RIT1, RORA, ROS1, RPS6KA4, RPTOR, RTEL1, RUNX1T1, SAMHD1, SDHB, SETBP1, SETD1A, SETD1B, SETD2, SETD3, SETD5, SETD6, SETDB1, SETDB2, SETX, SF3B1, SFMBT2, SGK1, SH2B3, SLC24A4, SLX4, SMAD3, SMARCA4, SMARCB1, SMARCD1, SMC1A, SMG1, SMO, SOCS1, SORL1, SOS1, SOX2, SOX9, SP140, SPEN, SPOP, SQSTM1, SRC, SRSF2, STAG1, STAG2, STAT5B, STK11, SYK, SYNJ1, SYTL3, TAF1, TAF1L, TAP1, TCF3, TEK, TERT, TET1, TET2, TET3, TGFBR2, TGIF1, TH, TIMM8B, TMEM230, TNFAIP3, TP53, TP63, TRAF2, TRAF5, TRAF7, TREM2, TSC1, TSC2, TSHR, TUBA4A, TYK2, U2AF1, U2AF2, UBQLN2, UBR5, UNC13A, UNC13D, UPF1, VAV2, VCP, VPS13C, VSIG4, VTCN1, WT1, XAF1, XBP1, YES1, ZC3HAV1, ZCWPW1, ZFP36L1
Column: media-3.xlsx-ALL-SNV-Hugo_Symbol

Genes (81): ALK, ALOX12B, ANO3, AR, ARHGEF28, ARID3C, ATP1A3, AURKB, AXIN2, BCL11B, CCNE1, CD28, CD79B, CDH1, CTLA4, CYSLTR2, DDR2, DNAJC6, DTX1, EGFR, ELF3, EPCAM, EPHA1, EPHA3, EPHA5, EPHA7, ERBB3, ERBB4, ERG, ESCO2, FAT1, FGFR2, FGFR3, FGFR4, FLT3, FLT4, GATA2, GLI1, GREM1, GRIN2A, IGF2, IL7R, INHA, IRS1, KDR, KIT, KSR2, LTB, MS4A6E, MSI1, MYCN, NEGR1, NME8, NTRK1, NUF2, P2RY8, PAX5, PDCD1, PDGFRA, PDGFRB, PGR, PIK3C2G, PREX2, PRRT2, PTPRD, PTPRT, RAD51, RAD54L, RET, RNF43, ROS1, RUNX1T1, SOX17, SOX2, TBX3, TP63, TSHR, TUBB4A, WWTR1, YAP1, YES1
Column: media-3.xlsx-not_expressd_in_microglia-name

Genes (14): ACACB, AFF1, ARHGAP9, ARHGEF26, ATOSA, CBL, CGN, CHD8, DIXDC1, FBXO43, G2E3, KCTD9, RMDN2, ZUP1
Column: media-6.xlsx-WES-Hugo_Symbol; media-6.xlsx-WES-Gene

Paper: PMC10849735
